Paper: PMC12463058
Gene lists read by software from the paper's tables and supplementary files (Rummagene). Names were converted to human gene symbols, whatever the organism studied; row order is not kept.

Column: ADVS-12-e04184-s001.docx-3-Genes
Genes (13): THBS1 TP53 DIABLO SRRM2 RAF1 ATR SF3A3 ATM CCND2 TRAF1 MDM2 MDM4 PIDD1
